Paper: PMC6510973
Source: Rummagene, which extracts columns of genes from supplementary tables. Genes are given as human symbols even where the study used another organism, and not in the table's order.

Column: main.nxml--Decreased_genes
Caption: stably expressing PLP1A243V in the opposite direction of the changes from PLP1WT to PLP1A243V (**Table 2**)  Correspondence table of Log2 ratio for the underlined genes in Table 1 with gene expression intensity in PLP1A23V compared with PLP1WTMT1HCD69NAV2-AS5INSL5WSCD2KIF19DKFZP434A062DNAJB5-AS1F13A1RNF222OR10J1GPR45SPATA13-AS1DNASE1TSRMRBMY3APSPOPLOR5P3SPARCL1GRIA3MUC19
Genes (13): INSL5, OR5P3, TNMD, F13A1, CD69, RNF222, KIF19, GPR45, MT1H, OR10J1, WSCD2, SPOPL, DNASE1

Column: main.nxml--Unnamed_2
Genes (16): CABP2, PSMA8, PDZK1IP1, GRIA3, MMP26, AADACL3, MUC19, SOX1, HIGD2B, SPARCL1, PLA2G10, CRP, RTP2, TSPAN8, SERPINC1, PLA2G12B

Column: main.nxml--Unnamed_0
Genes (15): OR10J1, GRIA3, KIF19, SPOPL, SPARCL1, RNF222, F13A1, DNASE1, GPR45, INSL5, WSCD2, MUC19, OR5P3, CD69, MT1H
